Gene lists read by software from the paper's tables and supplementary files (Rummagene). Names were converted to human gene symbols, whatever the organism studied; row order is not kept.

Genes (6): FZD10, ACTB, PDGFRA, NOTCH1, WNT7B, CDKN2A
Column: 44319_2025_612_MOESM3_ESM.docx-0-mRNA_validation_stage_RT-qPCR

Genes (1228): SCAND3, SMG9, STPG1, ARRB2, ARHGEF1, SYNGR3, SHANK2, NUP210, ZNRF1, SHH, ATP9A, AKAIN1, SQSTM1, S1PR1, ELMO1, ANKLE2, CFAP74, ASPSCR1, ZBTB40, ECEL1, ZNF469, ZNF236, TPGS1, PTK6, HDAC7, OPRM1, ELF3, RECK, PRKCZ, DPYS, IGSF21, NPHP4, GLI2, COL6A6, GNB1, CYFIP1, GATA4, KCNJ4, TDRD10, C1QTNF4, FRZB, PFKFB3, TNNC2, BRCA1, PDE4D, LDLRAD4, STAC2, EPHA5, MNX1, CROCC2, FOXB1, EXT1, RGMB, ABL1, DEGS1, ALX4, TENM4, SEMA4A, METRNL, CYTH1, TSPAN3, PAX1, HELZ2, GPR132, PLPPR3, JPH4, WNK1, LZTS3, LAPTM4B, CEP131, CLIP2, DENND11, MYO1C, CPLX2, C14orf39, NIBAN2, PTPRU, PRKAR1B, DPP9, PRKG2, NOX4, MYH9, EEF1A2, THSD1, CENPO, SLC35F4, DMRTA2, EFEMP2, NFIX, CYTH2, PROSER3, PAX7, VGLL2, SMG6, ABCC8, OBSCN, VSTM2B, ARHGAP22, BCL9, RNF126, H2BC7, CCDC92, UNC5D, PNLIPRP1, ROBO4, GPR6, ZMIZ1, GDF7, CREB3L1, LHX3, EEPD1, FBRSL1, VAX1, INPP5A, SP8, DOCK9, DIO3, FBLL1, IGLON5, COLEC11, COL9A3, ABAT, ACSF2, ACTN2, SLC24A4, WNT9A, CRMP1, SRSF12, STC2, SFN, GNA15, ZNF676, TDRD1, MYO16, LHX4, RGS3, IQSEC3, MLXIPL, KRT8, COL12A1, AMBRA1, PDE1C, GRIN3A, ONECUT3, SLC7A10, CUX1, ARHGAP39, RAB6B, PCDH8, HERC1, FZD5, ANKRD30BL, DLGAP4, HNRNPC, PLEC, NEURL1, SPTBN2, ZBTB45, SALL3, NRN1, INSM2, TMEM176B, JCAD, SHC2, RAX, BNIP3, AGAP3, DTX3L, USP40, MELTF, CDC42BPB, KANSL3, SNTG1, ABR, MARCKS, KCNN3, KCNG2, NR2E1, GDI2, RGS7, SHCBP1L, GRAMD4, CACNA1B, CA4, AGPAT3, ST8SIA3, ZNF454, LYRM4, ADCY9, LITAF, CMYA5, NTNG2, C8orf90, GRM6, PHOX2B, MFHAS1, PLXNB2, CADPS, HRAS, NCOR2, CBLN4, RNF213, BAZ1B, ETS1, PROKR2, CRHBP, FGF3, PIEZO1, ABCC6, KIF17, ATG7, WNK2, CLMP, TM7SF3, STK3, MGA, MAF, RTN4RL1, NR2F1, CRISPLD2, VAX2, PITPNM2, WRAP73, AMER3, NUAK2, COL4A1, BHLHE40, GALR1, HAS1, CACNA1A, STK11, PALLD, SPNS2, ESRP2, CHKA, HNRNPF, FAXDC2, AHNAK, PRKCA, SORBS2, CDH22, PLEKHG5, HTT, RIMS1, PECAM1, CCDC177, CDH2, HSPG2, DACH1, MAPK8IP2, GOLGA4, TMEM88, SLC67A1, RHOF, SLC6A3, IRX1, MYBBP1A, PLEKHA4, NLGN4X, ZNF329, RGMA, SYT10, LEPR, RAPGEFL1, FSCN1, SSTR3, B3GNT9, RBM20, TRIM56, ZIC1, RFX1, LHX9, SOD3, GGT7, VAV1, PAX2, RALYL, MALL, ADRA1A, EPHA8, MAML3, PWWP2B, FOXD1, PALM, ZNHIT2, DOT1L, MAP2K2, RNH1, PAX8, SCRT1, KLHL23, FEZF1, CNOT12, TAL1, SLC2A14, MYT1, PKP3, PSKH1, DLK1, PTP4A3, GIMAP8, CD300A, AK8, NNT, KCNK9, PHOX2A, MEIOC, PDX1, ZDHHC7, SH3BP5, ZSCAN5B, TBPL2, ZFP37, CCNP, NCAM2, KRTCAP3, PUM2, PRRT1B, CLEC14A, HPCAL1, ZSWIM4, SDK1, LMNA, EBF3, KBTBD11, CNIH3, SYT7, LRP8, CEP55, FMN2, TBX4, MYORG, MGRN1, CAMK1D, IGF1R, KCNC1, PAICS, LTBP3, ELANE, ZNF536, SIM2, OPLAH, HSPB6, FAM162B, LMNB2, NHSL3, SPG7, MCF2L, CAMTA1, NOS1, NHERF2, SFI1, EPHA10, ADAM9, MEAK7, FOXD4L1, EFR3B, MAPK3, LMNTD2, ARHGEF4, DENND2B, ZMAT4, FOXD2, NOVA2, C6orf132, PTPRN2, CCDC57, HOXD11, ST6GALNAC2, QTGAL, BANK1, ZNF574, DAPK2, WDR97, GNG2, LPIN1, MUC4, IFFO2, MISP, CBLN1, SEMA5B, EFCAB8, MARCHF11, PANK4, SKOR2, NKX6-2, KCNH2, CERK, CTBP2, RALGAPA2, LVRN, FEZF2, GPR62, SLC39A14, CDC42EP4, COL27A1, HOXD10, MAN1C1, NAT16, SOX14, PANX2, FOXE1, PITX1, WNT7B, SLC27A6, LMTK1, LTBP4, RBM47, CACNA2D2, ZNF135, NAV1, XAB2, ZBTB37, DLGAP2, CNGB1, PTPRS, HOXA3, GPRC5A, PENK, PAX6, CBARP, MGAT4D, GABRB3, ARHGEF2, MMP2, PWWP2A, PALD1, ZSCAN18, ANAPC16, GABRA2, TMEFF2, PRXL2C, KCNH3, EML3, ODAD1, PTPN14, FZD9, BICDL2, CAPN2, KLF16, RNF26, GRIN2D, B3GNT6, ZNF880, HRH2, POMC, TMEM255B, MOV10L1, CRTC1, CPNE2, ZBTB16, PPP1R13L, TBX5, TUNAR, GAS7, PGM1, UNCX, PDE6G, PGLYRP2, SYN3, ZNF732, LRRK1, CECR2, BCR, TAFA3, TSNAXIP1, HOPX, EDEM1, LHX6, RBFOX1, GJA3, AGR3, MYBPC2, PEAR1, HHEX, ELAVL2, KIFC3, TCF24, GDF6, EVX2, NUP58, ZAR1, RAP1GAP2, DAGLA, RBPJL, SLC12A5, ALDH3A2, PRKX, PITX2, PLCH1, RSPO2, ROBO3, SV2C, KANK3, CALN1, CLU, PTH2R, LHX1, VWC2, PRRT4, ZNF782, NDUFAF6, GJB6, PISD, RBP5, RELN, ANO8, PYGB, SLC30A10, ARHGEF15, RAB7B, PPP2R5C, APOB, PDIA6, ATP8B4, RNASET2, CRYL1, TBX15, HOXA2, GPR27, VSX2, SLC12A9, ADGRA2, HELT, KLHDC7B, SLC2A9, GSX1, NKX1-1, CAPN1, KCNA4, CPT1A, GLIS1, MUC22, TAFA5, SFMBT2, ARHGEF3, E2F7, RREB1, LRAT, TACC2, OTUD7A, KAT2B, BAIAP2L1, OPCML, GSE1, ARID3C, PTPRF, FOXD4, IPO7, PLAGL1, BAHCC1, BICDL1, SLC38A10, ZIC2, SYNE1, NIPA2, ANKMY1, ZNF300, WDR18, GALNTL6, PPP4R1, EN1, ABCG1, ERGIC1, ZBTB46, MIER2, ATP8A2, ANKRD13A, M1AP, TAMALIN, SNAP47, KLHDC7A, HSD17B6, CMBL, ZNF717, KATNIP, FOXF1, PRDM6, ADGRL3, KCNQ1, FOXC1, RAB37, VAC14, CCDC33, EPHB2, FGFR1, EHBP1L1, ONECUT2, FGF14, UEVLD, CRH, ZIC5, HOXD12, STOX2, EVI5L, CLEC16A, ZFPM1, TTC34, PML, CD226, MYO5C, ASCL2, RTN1, SFRP2, UNC93B1, ELFN1, FARS2, SIRT2, SPATA18, EEFSEC, SLITRK5, TACSTD2, TTC7B, PXDN, COL18A1, MICAL3, GPRC5C, TRIM59, CCDC187, GOLPH3L, NACC2, TMEM38A, ADCY7, MEOX2, PTGES3, TMEM94, PDE2A, KCNH7, CTIF, CFAP90, MAST4, SDCCAG8, TRIM58, QRICH2, SIX1, ALX1, RUNX3, H2BC1, BOP1, NAV3, FAM110A, VEGFA, SORCS2, BCAS3, SMAP2, GRIA1, SLFN12L, MCIDAS, HOXC13, HOXB13, BATF, HACL2, BARX1, RGS12, CTDP1, KCNA3, EBF2, CHRNB1, NPEPPS, ADAMTS20, SIDT2, ATF7IP2, VSTM2A, TMEM271, FBXO21, AJAP1, TANC1, AEN, C3, TMC8, NADK, TMEM179, COL23A1, LRBA, CORO1B, RAB11FIP1, LOC400499, INAFM1, ANKRD33B, ZFHX3, ST8SIA6, HAND1, TRAPPC10, LRRFIP1, HOXA7, THAP4, PRKAG2, EBF1, PGR, ZNF703, GAK, KLHL29, CNGA3, CLDN4, SPAAR, PRRX2, CDKN1A, CDYL2, AVPR1A, MEX3B, UQCC2, ITIH5, IDUA, NSD1, BRME1, MBP, TGFB1, GNG7, STARD13, TCEA2, PIAS4, RRP1B, TESC, MGLL, ZNF728, TNS2, TYW1B, EPS15L1, TMTC1, CYTH3, TXNRD2, RFTN2, ZNF263, LINGO4, TFAP2D, SSC5D, TMPRSS11E, TBC1D22A, NFE2L3, PTK2, EMX1, GRHL2, PCDH10, ZNF665, SNX8, GPR26, PHF19, DRAM1, CLPTM1L, PCDH17, FCGBP, SIX2, ZBTB7C, MUC1, FAM163A, CFAP52, PBX1, SLC24A2, STK17B, GLIPR2, MTUS1, HOXD3, VAV2, TEAD4, AJM1, KCTD8, ZC3H12A, GFI1, CFAP20, NKX2-6, TOP1MT, CDX2, ADISSP, AOPEP, GIPC1, PHYHIPL, SLC43A2, EXD3, PDE4A, CACNG8, ZNF341, ADGRB1, MTX3, COG4, PTBP1, BRD9, MYO3B, TLK2, ZNF837, STX1B, SIPA1L3, GCSAML, RIN3, DGKI, TMC1, PKD1, RGS14, COL9A2, ARHGEF18, AZU1, CTU1, GRIK1, PLEKHN1, DTX1, RADIL, H4C5, ADGRG1, PRMT1, NTM, LHX2, SSTR1, VPS72, PDXK, AUTS2, FBXO34, PAX9, FLT4, C20orf96, ENG, SEPTIN9, JAM3, RFX2, ANO2, RPTOR, FAM222B, CD82, DENND6B, S100A2, KDM2B, SOST, GATA6, NKX2-4, DSC3, TMEM163, TUFM, SCARB1, ISG20, LIN28B, GALNT9, CCDC181, LMX1B, KCNJ3, ELMO3, SNN, PDSS1, C1orf116, CALCB, DAB2IP, POU6F2, SKAP1, ZNF274, SHISA9, SH3TC1, CRCT1, MSH6, KLF4, KCNG1, COL6A5, CLINT1, KCNT1, ARHGAP27, SYT15B, ELOVL6, RPH3A, LGR6, SCUBE2, NDUFA10, MEX3A, SYT9, SAMD14, FAM120A, NSUN7, TRAPPC9, CHFR, ZNF565, FAM131A, CLEC1A, HMX3, HIVEP3, ADAM15, CRIP1, CHLSN, LTO1, TBX1, TMEM114, NOTCH1, TNFAIP3, SPAG6, SDK2, DOK6, MTHFD1L, GRM1, ANKS1B, RAB40C, PNPLA1, CCNL2, SRGAP2, HDAC4, NOTO, PAX5, UST, CA10, ADRA2A, TRPV3, HCN1, ITSN2, GGACT, SBSPON, IHH, CCDC88C, ACVRL1, CPM, CYYR1, ZNF385D, SMTNL2, FAM184B, KIAA1671, PEX14, SPSB4, PRDM16, ALDH3B1, CAMKK2, CA3, LBX2, AGO2, CR1L, RSRP1, P2RY1, MLNR, NUDCD1, EYA2, TERT, LRRC2, CTC1, GABRG3, INF2, TAC1, ITGAV, RNF220, LYPD1, CASZ1, KLF12, BAIAP2, USP42, DPP6, NOTCH3, KCNG3, ITGA6, PTPN20, GMIP, PMEPA1, HEXD, NCEH1, CCDC50, TRIM15, NR5A2, SOX11, NETO1, CDO1, TBKBP1, HOXC4, ITGB1BP1, GAS1, STK35, RGS10, VWA5B1, LAMA1, CSTPP1, SLC22A11, SLC6A19, PAPOLA, ANKRD6, ARHGAP45, TLX3, SIM1, BCL11B, NECTIN4, FAM107B, KIRREL3, VENTX, TDRD5, UBE4B, TLR5, THEM6, BCL11A, EFCC1, C12orf42, PDIK1L, ERG, NXPH1, SNX29, HUS1, SLC25A25, STK17A, DMRT1, TGFB1I1, GLB1L2, PTPRR, SGPP2, PAX3, FBN3, NEFL, NISCH, CDH23, CELSR1, PRDM14, PIGX, ARL10, TIAM2, IRF7, FNDC1, IKZF4, PEX11A, RMDN2, CITED4, USHBP1, ALPK1, TNXB, IRS1, FAT1, MYO1D, NRXN1, DIPK1B, ACTL6B, GLYAT, TSSK6, ATP11A, VRTN, CDK2AP2, C4BPA, GTF2I, FOXK1, LIMS2, SLC35D4, ADAMTS10, MIDEAS, ZNF787, URAD, ZNF648, PEX11G, CADM2, ILF3, GTF2IRD1, PROB1, MYLK, PRDM1, TSPEAR, NKD2, SMYD2, SLC9D1, MN1, MAN2B1, SOX17, FGF18, SLIT3, SCAMP5, ISL1, PDE10A, BCL3, MED16, GALNT3, USP10, ARC, RUNX2, GRIN2A, NRG3, SLC16A5, IQCE, TBCD, IGF2BP3, MLLT1, CHODL, ASAP2, IGFBP3, ACOXL, ABLIM2, ULBP1, CLTB, SRRM4, BSX, FBLN1, HLA-DPB1, DNAAF5, WWP2, ADCYAP1, CPEB3, MXRA7, CLUL1, CROCC, GGNBP2, GSC, HEG1, CACNA1E, RBM38, TMEM187, CYP2R1, NHLH2, CACNA1I, HLCS, NXN, RPGRIP1, GHSR, SH2D3A, SGCZ, TCF15, RHBDL1, IL4I1, FBN2, OLFM2, GATA3, TSPAN9, HS3ST2, C1orf94, SBNO2, ZDHHC1, MROH1, BTNL9, GRIN2C, UMODL1, ARAP1, HSPA12B, MAST3, TTYH2, FRMD4A, DNLZ, FIGLA, ESPNL, SP6, TULP4, FZD2, CARMIL2, ZNF98, DLX2, AMN, PAK4, KCNC2, LRMDA, HMX1, GNA11, COMP, ZNF534, NFAM1, NXPH2, CARD14, MRPL21, EPS8L1, TFAP2C, TMEM240, PTPRJ, REM2, LHX5, F2RL3, ZIC4, MTCL1, TMPRSS6, CILP2, OTX2, CPAMD8, KLHL26, ABTB3, APCDD1L, UBE2J1, GALC, ZSCAN1, ADAT1, CAMK2N1, WIPI2, YBX2, ADGRD1, ZNF808, FAM43B, COL16A1, BARHL1, CBX2, ACTL8, QRFPR, RASGEF1C, ICAM5, LTB4R, NOP58, IFT140, SH3GL1, TRPC4, GRHL3, PHACTR1, MAJIN, SLC32A1, CD247, TBX20, RNF145, MAGIX, RIMS2, ATOH1, TATDN1, KRT72, COMT, ZNF516, FRMPD4, TCERG1L, ST3GAL2, ZNF710, NUAK1, COL6A2, SCART1, KCNS1, WDFY3, ADAMTS16, NLRP6, TCF20, POU4F2, ACYP2, HPSE2, B3GALT6, UBR2, DUOXA2, TIE1, ZCCHC14, RFX8, RAB20, GDF15, DPPA4, F2RL1, PCGF3, SLC6A11, IHO1, FGD5, AFAP1L1, PTPRE, TBXT, CDYL, WDR20, SPTLC2, OTP, PLEKHG4B, DUSP8, TTC6, SRCIN1, UCN
Column: 44319_2025_612_MOESM7_ESM.xlsx-Dataset_EV2-Genebody_of_Ensembl_Name

Genes (540): C3, TBX1, NTM, KCTD8, TMTC1, LRBA, PLXNB2, CYTH1, RIMS1, MOK, PRR5, LMNA, SEC31B, CNTNAP5, MPPED2, HOXA3, CALCA, YJU2B, NLGN4X, CYYR1, RMDN2, MTRR, SSTR3, PRDM6, VSX2, GCSAML, CDK11B, HEXD, PISD, RNH1, NTNG2, TMEM215, SLC9D1, C1orf94, CYGB, CCDC136, SPPL2A, GNG11, GGACT, SEPTIN9, ADCY2, SPINDOC, DMRTA2, ANKS1B, TMEM88, TAF1D, ZNF329, IDUA, DLX6, HAS1, ZNF385D, ST3GAL2, MXRA7, RGS3, THBS4, ASCC1, TMEFF2, GPRC5C, AUTS2, NUP58, PAX1, PKP3, MTA2, FAXDC2, IFT140, CCDC33, ARHGEF15, NOVA2, WFIKKN1, SIM2, ARHGAP9, UPB1, PCDHA11, PAX5, ABAT, TMC6, FOXD4L4, TACC2, GREM1, HSF4, SLC44A4, UBE4B, LINC02798, RBFOX1, OLIG3, GRAMD4, ZNF705A, SEL1L3, PDGFRA, KREMEN1, EFEMP2, LBH, HOXA5, IGF1R, CELSR1, INF2, NKX2-8, MAN2B1, PTPRCAP, ZMIZ1, FAM131A, ACTRT3, HOPX, MYOZ3, ZIC2, MLX, PWWP2A, ERGIC1, RSPO2, DPP9, SLC22A11, EMX2, LIMA1, HOXB6, ZFP37, BRME1, STX8, SHISA9, IRF7, SOX17, SYT15B, PEAR1, NOTO, ALDH3A2, TBX4, GP1BB, LCN15, TMEM204, ARHGEF1, BOK, PERCC1, STC2, SLC52A2, FIGLA, ARHGEF33, ZNF496, CILP2, PSMG3, SCUBE3, HTR1B, GPR27, MEI4, LITAF, LYPD1, CELF1, FAM184B, BRD4, H2BC12, GNA15, NTNG1, ELAVL3, PTPN20, KCNA1, DGUOK, STX1B, TRIM56, RABL6, CRACDL, ZNF135, TAC1, HMX3, TBCD, FOXL1, ZNF300, VSTM2B, SYNDIG1L, PTH2R, CORO1B, BCAT1, TPTE, ARHGAP27, DOCK8, KRT18, FSTL1, MDGA2, TOLLIP, CACNA1A, H2AC1, MAP7D2, LTBP3, SDC3, TFAP2A, ZPBP2, PTPRN2, SALL1, PAX9, RPGRIP1, EPS8L2, TDRD5, NRXN1, CDKN2A, IGF2BP3, EBF3, ZNF382, DRD4, DLK1, CPT1B, M1AP, FSCN1, STAU2, BRINP1, FGD5, SHANK2, GRM1, PCDH8, NMRAL1, MMP2, CYB5D1, PDE4D, TBX15, PLEKHN1, CLUL1, TAFA5, BCR, ATP8A2, GFI1, CHODL, TTC34, ZSCAN18, TAMALIN, MTA3, NFIC, NPY2R, TPK1, ADGRL3, FGFR1, BARHL1, RAPGEFL1, RARG, ATP6V0A2, CYP2R1, C14orf39, PTPRU, BARX2, NUDCD1, PTBP1, SIM1, GSE1, ZIC1, MIER2, SOX7, MTUS1, CYTH3, SLC25A25, HOOK1, CBLN4, RGS12, CLIC3, PAX6, C2orf81, CITED1, KANSL3, PAX3, METRNL, CLDN7, TMEM176A, UNC5D, RBM47, APOB, PRMT1, ZNF880, SPG7, PTHLH, CA3, PTF1A, ATF7IP2, INTS15, HNRNPC, NOG, ATP4A, NEK9, TAL1, ABHD5, ASAP2, SCART1, CPAMD8, MOV10L1, LZTS3, TBC1D1, MNMIP1, HECW1, NRN1, HOXD9, NOTCH1, PITX2, COL9A3, EXD3, PDE2A, DTX1, SCAND3, ABR, NHERF2, COL2A1, SLC22A3, KIF17, HOXD8, PBX1, IGF2BP1, ECEL1, ISL1, KANK3, MACROD1, SLC27A6, HAND1, RAB6B, SP6, MGRN1, ZFHX4, TMEM63A, TBX5, CCDC92, IGFBP3, MYO1C, GJB6, TIMM13, RALYL, CLSTN3, EPS8L1, KRTCAP3, SNX8, TNFRSF10A, RUNX3, ANXA2R, GABRB3, PRDM14, PARP9, EPHA1, SNCA, LTBP4, FOXD1, NADK, SLC2A14, CENPO, DBX1, LHX9, RRP1B, CCNP, CORO6, PHYHIPL, RELN, ACTL6B, RTN1, ARHGEF4, RFPL3, GSPT1, CLEC1A, PAX7, HYAL2, ZNF578, SLC4A10, AGO2, USP13, ARHGAP45, CDO1, ADGRG1, PCDHB3, C6orf58, WWP2, HCN1, SFI1, LRP8, ZIC5, PLEKHG5, YBX2, RHOB, S100A2, PLEC, FNDC1, OPCML, HLX, ARC, SPAG6, PCDHGA8, TSPAN9, ALX1, KPNB1, DRD5, NKX6-2, GABRG3, PPAT, CMBL, AGAP3, TLX3, TRAPPC10, INSM1, NPLOC4, PAXIP1, FAIM2, MYH9, PROSER2, MYADM, DAZAP1, ZNF728, IRX3, CLPTM1L, PRKCZ, EPS15L1, RNF220, CDC37, PRPH, HOXA9, PENK, TBX20, PDE1C, CAMK2N1, PRCD, CDX2, ELMO3, PDPK1, SHH, ITGB3BP, NWD2, SIDT2, CRMP1, TRIM58, CARMIL2, HOXB13, HHEX, DLX1, POU4F1, FGF3, KCNK9, PRRX1, ZSCAN31, TOP1MT, H4C5, AJAP1, FLI1, DGKA, LBX2, EBF2, C17orf107, MBP, CALHM6, EPHB4, PHOX2A, PRRT1, LMTK1, GRIA1, DNHD1, LDLRAD4, GRIN2A, IL17RA, ROBO4, RAX, GMIP, TUNAR, ZC3H12C, TIE1, LRAT, SHCBP1L, HSD17B14, LPIN2, BAIAP2, CARD14, COMP, LHX6, PTK6, MLXIPL, PROSER3, PEX11G, NAPSA, MGA, BCL11A, TLE6, SDF4, ATOH1, MAST4, SIX6, ABCC10, DARS1, LHX3, CBFA2T3, COL4A1, ZNF808, RSPO4, PCDHGC4, ALDH3B1, PPP4R1, SFRP2, SLC35D4, NR5A2, F11R, RBM44, SLC16A5, TCF15, OTP, DSC3, ELOVL6, SPATA18, PCDH17, SFMBT2, GALC, NOX4, HOXD3, SLC27A5, VAMP5, GAREM2, MAN1C1, RGCC, FOXL3, ZNF707, RAB37, CD300A, MMP23B, NKX1-1, ZDHHC7, BNC1, DMRT1, NAT16, DCAF8, SCARF2, FABP5, TMPRSS11E, NINJ2, TFAP2B, CR1L, OBSCN, QRFPR, GATA4, BCL2L11, CHFR, NBEA, LOC124902392, CPLX2, ADAMTS20, GALNTL6, HOXD10, MGAT4B, LRRFIP1, COLEC11, MN1, LTA, CCDC181, ROBO3, HOXA10, DEDD, SYNE1, VSTM2A, LYL1
Column: 44319_2025_612_MOESM7_ESM.xlsx-Dataset_EV2-Promoter_of_Ensembl_Name

Paper: PMC12678790
